Paper: PMC10855324
Source: Rummagene, which extracts columns of genes from supplementary tables. Genes are given as human symbols even where the study used another organism, and not in the table's order.

Column: ijms-25-01444.nxml-Table_2-Antibodies
Genes (8): VSX2, RCVRN, SOX2, CDH1, RHO, CRX, CDH2, GATA4
